Paper: PMC11461641
Source: Rummagene, which extracts columns of genes from supplementary tables. Genes are given as human symbols even where the study used another organism, and not in the table's order.

Column: 395_2024_1064_MOESM4_ESM.xlsx-Supplementary_Table_4-Unnamed_1
Genes (74): SELL EMP1 CTSW CCR7 KLRB1 S100A4 NEBL TAGLN MYH11 CD163 C1QA LYZ NKG7 NAP1L1 NEXN CD9 CD2 COL6A1 PLAC8L1 MYBPC3 DUSP2 GZMB APOA1 TM4SF1 TRAT1 WASF3 TCEA1 RGS5 CD3E C4BPA RAC2 TNNT2 CCL2 A2M C1QB TNNI3 FABP5 FN1 KIT TCF7 S100A12 POU2AF1 MACF1 LAMA4 LIMCH1 MYH7 ZNF70 FCN2 DUT MS4A2 PCLAF CSF2RB MYL2 HMCN1 CD52 LTC4S ANKRD1 STEAP4 MS4A1 KLRK1 LEF1 HMOX1 GNLY CCN3 FABP4 PECAM1 MYL9 CD247 C1QC ITIH4 LGALS3 CD79B FMO2 ACTA2

Column: 395_2024_1064_MOESM5_ESM.xlsx-Suppl_Table_5-Unnamed_7
Genes (6): GNAI3 AKT2 ATF2 MAPK1 RHOA INS

Column: 395_2024_1064_MOESM6_ESM.xlsx-Suppl_Table_6-Unnamed_7
Genes (8): PRKCA ENPP1 AKT2 CREBBP CALML5 HIF1A HDDC2 PLCB3
